Paper: PMC9639852
Gene lists read by software from the paper's tables and supplementary files (Rummagene). Names were converted to human gene symbols, whatever the organism studied; row order is not kept.

Column: pgen.1010463.s007.xlsx-Sheet1-Gene
Caption: and significantly by DEK/NUP214 compared to the empty vector control (Fig 2B; see also **S1 Table**)  List of the DEK/NUP214 interactors.(XLSX)  Click here for additional data file
Genes (129): ABCF1, ABHD14B, ACTA1, ACTB, ACTBL2, ACTN1, ACTR2, ACTR3, ADH5, ADSS2, AIMP1, ANP32B, APOD, ARG1, ARPC3, ATXN10, AZGP1, BLVRB, CALML5, CALU, CAPZA1, CASP14, CCT8, CDSN, CLU, COPS8, CORO1C, CSNK2A1, CSTA, CTSD, DCD, DCTPP1, DDX17, DDX21, DDX5, DEK, DHX15, DHX9, DSC1, DSG1, DSP, EEF1D, EIF2S1, EIF2S3, EIF3I, EIF3K, EIF6, FABP5, FUBP1, GALK1, GGCT, GTF2I, H4C1, HBB, HNRNPH1, HNRNPM, HSPB1, ILF2, ILF3, IPO7, JUP, KHSRP, KRT6B, LCN1, LGALS7, LRRC47, LSM2, LYZ, MAGED2, MTAP, MYDGF, MYH9, MYL6, NAP1L4, NUCLEOLIN, NUP214, NUP88, OAT, PABPC1, PGAM1, PIP, POTEE, PRDX5, PRKDC, PRSS3, PSMA1, PSMC4, PSMD10, PYGL, RAB1A, RAB5C, RAB7A, RARS1, RPL22, RPL28, RPL3, RPL30, RPL4, RPLP0, RPLP2, RPS3, RUVBL1, RUVBL2, S100A7, S100A8, S100A9, SAR1A, SERPINB12, SERPINB3, SF3B1, SRP14, SRP72, STMN1, SUCLG2, SYCP1, SYNE2, TBCA, TBCB, TGM3, TPM3, TRIM28, TUBA1A, TUBB, TUBB4B, UBA52, VAT1, XPO1, XRCC5, YBX1

Column: pgen.1010463.s008.xlsx-Tabelle1-Gene_In_Search_Results
Caption: as with nuclear proteins. Only 56% (72/130) of proteins interacting with DEK/NUP214 were nuclear (**S2 Table**)  MIST analysis of the protein complexes formed by DEK/NUP214 interactors.(XLSX)  Click here for additional data file
Genes (68): ACTA1, ACTB, ACTBL2, ACTN1, ACTR2, ACTR3, AIMP1, ARPC3, CALU, CAPZA1, CORO1C, CSNK2A1, DDX17, DDX21, DDX5, DEK, DHX15, DHX9, EIF2S1, EIF2S3, EIF3I, EIF3K, EIF6, FABP5, GTF2I, H4C1, HNRNPH1, HNRNPM, HSPB1, ILF2, ILF3, JUP, LSM2, MYH9, MYL6, NAP1L4, NUCLEOLIN, NUP214, NUP88, PABPC1, PRKDC, PSMA1, PSMC4, PSMD10, RAB1A, RARS1, RPL22, RPL28, RPL3, RPL30, RPL4, RPLP0, RPLP2, RPS3, RUVBL1, RUVBL2, SF3B1, SRP14, SRP72, TPM3, TRIM28, TUBA1A, TUBB, TUBB4B, UBA52, XPO1, XRCC5, YBX1
